Paper: PMC3076512
Source: Rummagene, which extracts columns of genes from supplementary tables. Genes are given as human symbols even where the study used another organism, and not in the table's order.

Column: v1.xml-Table_I-Gene
Genes (5): TRPC6 TRPC1 TRPC4 TRPC3 TRPC5
